Paper: PMC4187224
Source: Rummagene, which extracts columns of genes from supplementary tables. Genes are given as human symbols even where the study used another organism, and not in the table's order.

Column: v1.xml-Table_3-Unnamed_1
Genes (14): ADH4, ADH5, ADH6, ADH7, CMTM8, GPD1L, HTR7, MAP3K9, MREG, NRDC, OPA3, PCNX1, PECR, SERINC2
